Paper: PMC12717210 (part 1 of 4)
Source: Rummagene, which extracts columns of genes from supplementary tables. Genes are given as human symbols even where the study used another organism, and not in the table's order.

Column: 41467_2025_66109_MOESM3_ESM.xlsx-Supplementary_Data_2-Unnamed_3
Genes (12): BCL11B, RORB, GAD1, SLC17A7, IGFBP7, SOX2, HPSE2, DCX, PCP4, OLIG1, CUX2, CSF3R

Column: 41467_2025_66109_MOESM3_ESM.xlsx-Supplementary_Data_2-Unnamed_4
Genes (12): SULF1, LHX6, FEZF2, PCBP3, BCL11B, RORB, STMN1, OLIG2, NR2F2, GFAP, CX3CR1, CTNNA3

Column: 41467_2025_66109_MOESM3_ESM.xlsx-Supplementary_Data_2-Unnamed_5
Genes (8): RORB, FEZF2, TUBB2A, GRID2, CUX2, AQP4, GABRG1, IL1RAPL2

Column: 41467_2025_66109_MOESM3_ESM.xlsx-Supplementary_Data_4-Unnamed_6
Genes (1820): CDKN2D, MED12L, GABBR1, SON, RUNX1T1, PSMA7, NEBL, SLITRK5, RPL37A, SLC25A3, CFL1, TRA2A, MTSS1, CCPG1, SRGAP2B, SLC24A3, HLA-C, CELF1, UST, IFNGR1, SSTR2, AGTPBP1, CACNA1E, NELL1, BCAS3, SYT13, YWHAH, NLGN1, HIVEP2, HES1, STMN2, MTUS1, CAP2, PFDN5, LRRN3, GPC5, MSI2, LUZP2, ZBTB18, GTF2IRD1, PTPRD, RPS25, GOLGA8B, PDE10A, RBFOX3, PSIP1, TAF1D, VCAN, PCM1, SDK2, ADNP, MORF4L1, CACNA2D3, ATP1B1, VDAC3, ABLIM1, MAF, EML1, PHF14, RLF, ARID1B, SERINC3, BMPR1A, FAR1, VMP1, RPS2, RPS3, HNRNPA1, GNAI2, PLXDC1, SLC15A2, UPP2, FHOD3, GRIA3, SERPINH1, EEF2, CCDC112, CSF1R, LGALS8, ITPR2, SPPL3, SCN9A, SESTD1, RYR3, TLR1, SRSF7, CALN1, LRFN2, LRP1B, QTMAN, ANKS1B, ATP1A2, NDFIP1, SLC4A10, ARIH1, ZNRF1, ZNF609, FAT4, RGS1, FAM13B, STAU2, ADAM10, PRPF38B, OLFM1, ABHD18, USP32, SSH2, RPS29, FRMD4B, ITGAV, USP15, PRKCH, NDRG1, SAMD5, HSPA8, NTNG1, MCL1, SCG2, DLGAP1, PHACTR1, ZNF292, GRAMD1B, DYNC1LI2, SEPTIN6, HMGB1, SSBP3, NCKAP1L, UNC5C, HNRNPD, SLC38A5, SPAG9, CACNA1C, ITPR1, ID4, MLLT3, LHFPL6, IGF2BP2, REEP5, MYT1L, SETD5, PKP4, XYLT1, BACH2, RAC1, IGFBP4, MYO9B, CEP170, LMO7, ADD2, VCL, FOLR2, MYO10, GRIA2, RPS3A, AFAP1L1, APBB1, HECTD4, ST8SIA2, HS3ST5, AKAP6, MKNK1, HNRNPC, PALM2AKAP2, SAMSN1, EPS8, TAGLN2, TSPAN3, RPS18, ARL4C, CRMP1, EEF1A1, PPP6R2, NOSTRIN, NUDT3, CSPG5, SCAI, HMGCS1, SPG11, NOP56, DIPK2B, PPP2R1A, LSAMP, SORBS1, CDK13, F3, PUM2, CALD1, FAF1, HSPA5, CLK1, GRM5, TMCC1, NUCKS1, KMT2E, GATAD2B, HYDIN, ETS1, COBLL1, KCNMB4, NSG2, R3HDM2, SIPA1L2, TUBB2B, ATP9A, SQLE, MYRIP, GOLM2, TET3, MEMO1, MSANTD3-TMEFF1, OSBPL1A, CCNL1, ZMYM2, NOTCH3, PTPRK, C12orf57, RPL37, CRACD, LMO3, ADAM23, BEX3, ID2, UBE3A, RIMS2, FJX1, WDFY3, SRRM4, TNIK, FAM171A1, HLA-E, WWTR1, PPP6R3, ATAD2B, CLASP2, TM2D3, LUC7L, DENND5B, TMEM132B, SYNE1, FDFT1, MT-ND4, CDC42BPA, ELMOD1, KALRN, FBXL17, CAMK2G, BIN2, PLPP3, ADAP2, RNF38, WDR7, SNX7, LINGO2, CSDE1, PDK4, SUN1, SNAP91, KLC1, SATB2, PCDH7, RPS13, C8orf34, ST3GAL1, CAMKV, RPL10, MSH2, FTH1, FSTL1, CSF3R, TULP4, NECTIN2, APOLD1, ANK2, CSRP2, SNX29, ESAM, NPL, RAPGEF4, OSBP2, XPR1, TRIM9, PLEKHG1, NCAN, TMEM108, PCDH10, PID1, CTIF, PEA15, ZNF385B, JMJD1C, RGS5, AOAH, RANBP17, MAGI2, NCOA2, DPP10, LDB2, RPS8, UBE2R2, TNRC6B, ATP6AP2, CAMK2N1, SRGN, PPP1R12B, ATP6V0B, MAML3, ATP5F1B, AOPEP, SCAPER, BASP1, EPN2, STAG1, CELF4, ACAP2, ANKRD10, NME7, RPL14, RTN3, LGMN, BCL11B, IDS, TUBA1A, ZNF280D, GLUL, KAZN, SYBU, TARBP1, PAK2, ASXL3, RNASET2, CHD3, UBE2E2, WASF1, PODXL2, MATR3, TTC9B, CYRIB, B3GAT1, ZC3H13, RAB10, NEFM, PKD2, LMO4, ASAH1, PBX1, ENTPD1, CHST11, GAP43, AGAP1, GOLGA4, PI4KA, EXOSC7, CSNK1E, SHANK2, GDPD1, RHOB, SYP, RBM17, MT-ND3, CLIC4, CALM3, SEZ6, PDZRN3, ATXN10, NCKAP5, PTTG1IP, PDS5B, CLU, CYTH3, UQCRC2, TPM3, KLF6, PPP3CA, SPP1, PIK3R1, KIDINS220, CYRIA, EXOC4, VCP, ADGRV1, PTN, DPP6, SLCO5A1, RPS6KA2, SERPINI1, SGK1, TACC1, ZC3H11A, IGF1R, JAK1, CUX1, YPEL1, APPL2, PRKAR2A, ATRX, BICD1, ZEB1, HNRNPH1, KIAA0408, CDH11, SYN3, EIF4G2, KCTD16, NEGR1, TBXAS1, SLC22A17, NKAIN2, DDR1, SPTBN1, PPP2R2B, FLNA, PTPRS, YWHAB, SGIP1, DSCAML1, GOLGA8A, DAB1, NOTCH4, POU2F1, FOXN3, RNF24, RPS21, VGLL4, DIPK1A, ZC2HC1A, CNTNAP3B, GAPDH, UBE2D2, SNRK, EFNA5, MPRIP, TTC7B, SEC14L1, PPP3CB, PGK1, DLG2, PODXL, CLVS1, LRRC4C, RIMKLB, CSMD2, SMARCA2, TAFA2, BSCL2, HNRNPA3, HNRNPDL, ADD1, COL19A1, STAB1, VTI1A, TMSB4X, FAM117B, SFMBT2, KCNMB2, CXADR, GRID1, DYNLL1, FBXL2, UBXN4, CLIP1, STK32B, CHSY3, HSPA1B, TOMM20, KCNQ5, DIP2A, IGFBP2, ST7, KAT6A, CLASP1, RHOA, SANBR, ICA1L, LINGO1, CKB, ATP1A1, DOK5, RPS10, TMEM59L, SLC25A37, SYT6, PXDN, TMEM50A, ARL15, EWSR1, PCDH19, EFNB3, AFF3, LCORL, CCSER1, RASGRP3, VSIG4, YWHAZ, B2M, KIRREL3, TSPAN13, PNISR, PTBP2, BCL2L2-PABPN1, PKN2, SLC1A3, FBXW7, HYAL2, DNM1L, DGKI, VPS13C, HS3ST4, DIP2C, OGT, ACTB, RPL35A, DOCK10, HEATR5B, ENOX1, FBXL20, SC5D, TUBB3, CADM4, UPF3A, DPYSL2, PAFAH1B1, RPL13A, A2M, GPR161, NUP93, DENND1A, TNKS, TPT1, FUT9, PTPRZ1, HSP90AA1, RIPOR2, RALGAPA2, MYL12B, MICU1, CERS6, IFITM3, NRXN2, SPECC1L, SCD5, MT-CO2, VEGFA, SCG5, PRKCE, MECOM, PCDH11Y, ILF3, MYH10, UBE2K, HECW2, FAM222B, CCNI, LPAR6, CPD, IFI16, EHBP1, TIMP3, ZDHHC14, ARRB2, TRPC4AP, RPL13, FCGR1A, CADM2, GPHN, SEPTIN11, LDLRAD4, ADK, HIVEP3, CD34, LAMB1, TBCB, FLI1, FAM110B, PLXNA2, RPS19, RAP1GAP2, SLC39A10, CSNK1A1, SORCS1, CMIP, SPTAN1, MAP2, KPNB1, UBA2, WASHC4, THSD7A, RPLP0, JUN, MAT2A, EPHA7, KANSL1, SH3RF3, SAT1, PLCE1, NOL4, NELL2, GRID2, PLPPR1, ROBO1, TSPAN5, CAMK1D, FMNL2, FXYD6, SLC2A3, SLC12A2, DAGLB, SP100, PDE8A, BEX1, UBB, KIF5B, NPAS3, SLC35E3, PXN, MN1, SNN, PTPRT, NDUFA13, DYNC1I1, ACACA, NMNAT2, TIAM1, NAV2, ATP13A4, KMT2C, SLC1A4, RTN4, SRSF2, BTBD9, KIF1B, COP1, RBM25, ARB2A, GGT7, MYCBP2, ABL2, SLC9A9, DTNA, MT-ND5, CLSTN1, BRAF, ITGB2, PLCB1, ATP5F1A, BSG, TENM3, DOCK4, CD46, KIAA1549, SRGAP3, MRTFA, CD81, GLRA2, ZFAND3, ELAVL3, LRRTM3, FUS, MACF1, GTF2I, PPIB, TAFA1, NPY, EDNRB, ARHGAP29, BHLHE22, ARHGAP35, TENM2, APP, SLCO1C1, PPIP5K2, SEMA6D, DDX39B, PHF21A, MYO1B, ROBO4, EPHA5, RUNX1, RPLP1, MAP4K5, HP1BP3, STMN1, MLLT11, HES5, HSP90AB1, N4BP2L2, SDC3, SVOP, LHFPL3, PTPRF, FAM171A2, FARP1, CPEB3, RAPGEF2, PRKD1, SARAF, MSMO1, MED13L, P2RY12, CD59, PTPRA, RPLP2, CNKSR2, EXT2, DAPK1, BBS9, DOCK9, QKI, H3-3B, SF3B1, MYO5A, SLC39A6, AHNAK, SCN2A, HECW1, DOCK8, VOPP1, NSG1, SLC11A2, SCN3A, CTDSPL, LHFPL4, ASIC2, CFLAR, FGD4, ULK2, SOX11, ARHGAP21, ENTREP2, ZNF148, DOCK6, FUBP1, NECTIN3, RPS5, CNTN4, ARHGAP12, MNAT1, KHDRBS2, MARK1, ADGRL3, ABI1, RPL7A, UBC, AUTS2, PCCA, ANKRD44, UQCRH, HTRA1, CACNA1D, GABBR2, KCNIP4, SRP14, XBP1, RBM5, MLC1, RPS28, NPTN, SOBP, TPM4, INTS10, SOX4, RPS14, C1orf21, SBF2, BLTP1, SPHKAP, XPO1, PNN, RNF149, FGFR3, FSCN1, FGD2, OCIAD1, ROCK2, RALYL, GBF1, RPL3, SCD, MAGI1, MAGEH1, ABCG2, RASAL2, CDH2, AGO4, PCDH11X, LRCH3, RPS6KC1, ARL10, PHC3, RNGTT, ATXN7L1, ARID1A, DPYSL5, POU3F2, FCHSD2, RBM6, TMEM178B, TUBB2A, RPL41, ADAMTS9, ADGRL1, TSPAN14, SGK3, SLC38A1, GRB2, U2SURP, PPP2R2C, RIMBP2, PICALM, PRRC2B, TNKS2, TRPM3, DTNB, ERC2, TNRC6A, WWOX, PPFIBP1, ANKRD36, STRBP, PDE4B, CUX2, MGAT4C, SPARC, RPL11, FTO, FGF12, GAREM1, NWD2, GRM3, ANKRD36B, RPL6, DLG1, CACNA2D1, B3GNT5, GSTA4, YWHAE, NCAM1, KLHL5, HSPA1A, SOX9, RGL1, C6orf62, SPINT2, VWF, RPS15A, FN1, PRICKLE2, FOXP1, TPI1, HDGFL3, BDP1, MEIS2, IQCJ-SCHIP1, RSRP1, CDKAL1, MAP3K13, NRXN1, FAM120B, TM9SF3, DCLK2, SEZ6L2, NAV3, NEUROD2, PCDH15, DCX, CAMK2B, UBR1, MMP16, CLDN5, NNAT, ELMO1, DLGAP2, ATP8A2, NEO1, ATP1B2, SERINC1, MAP4K3, MAST2, RPS12, ABI2, ARGLU1, B3GALT2, HNRNPU, CCNH, TLN2, PAM, NID1, FNBP1, MAST4, BRINP3, LRP8, PON2, SLC23A2, INO80, NHSL1, CD53, CAMK4, RPL31, PRMT2, TLE5, MSRA, ANKRD36C, DYM, MFSD2A, EEF1G, PLPPR4, RNF145, L1CAM, RNF130, YWHAQ, ZSWIM5, RBFOX2, ZBTB20, CREBBP, NFASC, KCND2, HCN1, GALNT17, PHIP, LARP1B, FLT1, SIPA1L3, SYT1, RAB2A, SLC8A1, APBB2, TCF20, ATRNL1, TNRC18, FBN3, MORF4L2, CNTN3, APCDD1, FCGR2A, ARL6IP1, OLFM2, TUSC3, SRGAP2, ZMYND8, ITM2A, EPHB1, PCDH9, FADS2, NSD1, RPL18A, ANK3, RAB6A, CCNL2, RPSA, ADAM28, KIF5C, RALGPS1, ACVR1B, RPL7, SOX5, EDIL3, FOCAD, EPHA3, RBMS1, SERF2, CYP51A1, HSPH1, PRXL2A, GULP1, ZDHHC17, XKR4, CDC42SE2, FAM13A, SLC38A11, RPL27, DLC1, HERC4, HCK, FNBP1L, PECAM1, GJC1, UACA, ISLR2, ATP5F1E, DOCK3, ST6GALNAC5, PABPC1, ANOS1, GNB1, ITGA1, RFX3, PHACTR4, ZNF337, PLXNA4, PALD1, ANKRD17, RYR2, ERC1, PTPRO, ATL1, APBB1IP, FCGRT, SKIC3, CSNK1G1, WSB1, R3HDM1, OGA, LPL, ANO10, DGKH, BRINP1, SPARCL1, NSD2, SKP1, KIF21A, SLIT1, RB1, MYL12A, SCN3B, TAOK3, CLTC, INSR, PARD3, UTRN, NRG1, FYN, NRCAM, TIAM2, ZEB2, KLHDC10, PRKCA, CHL1, RUFY2, GRIP1, MICAL3, NTRK3, AP1B1, PTPN2, MT-CO1, PTMA, KAT6B, PCLO, NALF1, RAPGEF6, HNRNPA2B1, GRIN2A, SLC3A2, TNC, SSBP2, TCP1, SET, MEF2A, PTPRC, KATNBL1, RPL23, EIF3A, RIMS1, GUCY1A2, DYNC1I2, FGF13, LRRC7, ROBO2, ALCAM, ECE1, TTC14, RPS6KA5, THRB, KIF5A, EIF4G3, RPS11, NEDD4L, TNPO1, NRDC, ATP2B1, LARGE1, LSM14A, SPATS2, RORB, RAPGEF5, MSN, SRRM3, COX4I1, DNER, RPS27, PLXND1, EXOC6B, ANO4, RPL19, NUP160, GNAQ, POGZ, RIT2, IGSF21, SERINC5, UNC5B, KDR, PACS1, SLC7A1, PPP2CB, PPFIA2, RABGAP1L, MYL6, KHDRBS3, FAU, ATP2A2, MTMR3, LY86, TMSB10, ANAPC5, EXT1, NPM1, CANX, GNAS, GAD1, MED13, DNM3, IFNAR2, BMP2K, SNAP25, RPL28, SMARCC1, ID3, FERMT2, MRPS5, EPHA6, SLC8A3, RGCC, RPL27A, DDX17, BCAN, ZCCHC7, DCC, AHCYL2, LAMC1, GRM7, GRIA4, MDGA2, HMGCR, CYTH4, PCDHGA1, KCNQ3, EIF1, CDC42, ACTG1, HMGN1, ADGRL4, FAM168A, NR2F1, GNPTAB, RPL23A, ELF2, RPRM, BGN, APLP2, LEF1, CYFIP1, LAMA4, TIA1, DIP2B, SCAF11, RPL15, CNTNAP3, NRXN3, SLC2A1, RPL24, LHX2, SERPINE2, PAN3, SYT11, TRIM44, KIF3A, TMEM14B, MAPT, CDC50A, KLHL4, TMEM150C, KLHL1, CTNNA1, PPP1R12A, SRSF5, ACTR2, PPP2R5E, ABCB1, FAT3, ATXN2, PCSK2, GAB2, TMTC1, ZNF804B, LYST, SLC6A11, SOS1, ST6GAL1, APBA1, H3-3A, H4C3, NCKAP1, DNAAF9, BIRC6, RPS23, SOX2, LPGAT1, SPOCK1, RGS7, SRPK2, FOXJ3, TFRC, AGRN, SPIRE1, NF1, PHACTR3, JAKMIP2, JAG1, BMPR2, LUC7L3, ASAP1, KDM2A, RGMA, EML4, SEMA3C, ABCC9, ARL6IP5, EPHB6, CDH13, ACAT2, PLK2, MAP3K5, TTLL5, NKTR, SNRPN, DMD, CSRNP3, NEXMIF, SEMA6A, NRG3, FRRS1L, AASS, NAIP, YWHAG, NCOA1, FRMD3, FAM3C, RAB3C, RPL4, NCOR1, FLRT2, RPS9, PTK2, MFGE8, STX16, ZFAND5, STMN4, DDX5, DPYSL3, SLC6A1, CHD9, TFDP2, GSK3B, PAK3, RELN, SLA, CTNND1, L3MBTL4, MICU2, SYT14, PAK5, PTPRN2, NPNT, TAOK1, VAMP2, SHISA9, CD24, TBCD, UBE2D3, TUG1, TENM4, GABRB1, MYO6, COL9A1, MARCKS, ADAMTSL3, NCAM2, KIAA1328, BTRC, HNRNPH3, ARHGEF7, EIF4A2, IGFBP7, ZRANB2, PTPRG, HERC1, CTNNA2, ATP2B2, SLC35F1, ZNF638, ZNF91, PGM2L1, SLC4A4, TBC1D12, PROM1, RAP1GDS1, PDE4D, TOX, NKAIN3, ADCY1, PRH1, LRFN5, TUBA1B, UVRAG, CALM2, RAB11FIP3, RPL21, ENO2, FABP7, CDH5, RFX4, NFIA, CAND1, ATP2C1, CTSC, SUPT3H, CADM1, FTL, PRNP, CDH4, STXBP5, UBA6, TOP2B, TIMP2, SLC44A5, PEX5L, CX3CR1, INPP5D, ANKHD1, LRIG1, RABGAP1, MT-CO3, TMEM35A, SEPTIN7, PCNX2, HLA-A, CTNND2, SDK1, CACNA1B, MAGED1, SH3GL3, XKR6, RSU1, TSC22D1, RPL26, KCNH7, MCAM, PDGFRB, SEZ6L, C1orf54, MGAT5, SCMH1, SOS2, ITIH5, PDXK, PGRMC1, TJP1, GPATCH8, DNAJA1, MRTFB, NREP, YBX1, FSTL5, RTN1, ZSWIM6, MAP4K4, RPL36, GPCPD1, ACSL3, SORBS2, MACROD2, DUSP6, BICRAL, MYH9, BAZ2B, JAZF1, ABL1, HSPD1, FUT8, HIP1, SLCO2B1, TTYH1, ERG, CRIM1, PDIA3, ITFG1, ENG, SPON1, CD93, RPS4X, RPS16, PCSK1N, PTPRM, LY6H, AQP4, CNR1, CADPS, EEF1B2, TOX3, NEUROD6, DNAJC1, PTPN12, SEPTIN2, MYO1F, ENC1, GRIN2B, CCT2, RUFY3, MAGI3, PABPN1, ARHGAP44, TCERG1, DPYD, OPHN1, CADM3, DAAM1, NKAIN1, SV2A, KLHL29, GRIA1, BIN1, ZNF207, DIAPH2, RBFOX1, EPB41, IPCEF1, MBOAT2, RCN2, NME1-NME2, ARPC2, PITPNC1, CRIP2, CDKL5, KIAA1217, AKAP13, SCG3, HLA-B, SMARCA4, PPM1E, HS2ST1, LRRTM4, CREG1, PGAP1, TNRC6C, MTDH, DUSP1, SRGAP1, ARMH4, ANKRD30BL, PTPRB, SEMA5A, PRKAR1A, SUGP2, CEP290, MAN1A2, KCNT2, CAPRIN2, CDH10, WNK1, MT-ATP6, MCU, ADGRB3, GRIK2, SYK, NAV1, CDC27, NFAT5, ARPP21, TRIM2, UBE4B, PRR16, RAI14, RPS17, NFKBIA, SMYD3, SETBP1, FGF14, KIF1A, KCNH5, RAB1A, SNRNP70, TTLL7, AKT3, KIF26B, TCF12, DRAXIN, CASK, MAP1B, SNTG1, ITCH, NUCLEOLIN, RPS15, TOP6BL, SRSF11, ITGA6, DKK3, TRAPPC9, PDZD2, SH3BP5, MYO1D, SFPQ, CPE, NXPH1, CACNB2, NTRK2, FZD3, TLE4, NUP153, PCNX1, PRKAR2B, CNTN5, VIM, OPCML, MT-ND1, TPST1, NECAB1, MT-CYB, ATP1B3, IDH1, RPS27A, RAB11FIP4, DACT1, EVL, FADS1, CNTNAP2, SLC38A2, ABR, TSPAN7, CDH6, DST, FMN2, NCALD, RORA, B4GALNT4, CLCN4, ATCAY, C2CD5, ADGRL2, IL1RAPL1, RPL30, KLF12, WWC1, CSGALNACT1, SIK3, RACK1, KCTD12, MEF2C, MPPED1, PIAS2, VSTM2L, TMEFF2, CTSB, TNR, SLC25A36, GLIS3, BPTF, RPL5, SLC2A13, KMT2A, PLD3, NETO2, SLC4A7, TUBB, MAGED2, SLC16A1, SLC1A2, AFDN, NLGN4X, CDK19, RPL10A, PRKACB, RNF213, SREBF2, CD84, ATM, FAM135A, RTF1, TERF2IP, AKAP12, EFNB2, KIAA1549L, EXOC6, GPM6A, ACSL4, MYO9A, MBD5, GDI1, TMBIM6, NPY1R, EXOC1, LAPTM5, KCNMA1, ZFP90, VWA1, ITSN1, PDE3B, ARFGEF3, PHF20, NUMB, KIAA0319, RPS24, APC, LAPTM4A, CDK14, BTAF1, FYB1, ITM2B, GPM6B, ACTN4, ARHGAP32, GLUD1, HNRNPK, TMEM14A, MT3, AGPAT4, FNBP4, YEATS2, CELF5, PEAK1, FER, CST3, FRMPD4, NFIB, PKIA, RASGEF1B, LDHB, EGFL7, FRY, ADD3, AFF2, CCDC88A, APLP1, JPT1, UCHL1, RGS17, TM4SF1, NRP1, ZFP36L1, INPP4A, APOE, ACTN2, CTNNB1, IL6ST, SELENOW, PSD3, SLC20A2, CACNA1A, ZFYVE9, CCBE1, IGSF3, FRMD4A, ASH1L, AKAP9, CELF2, ADGRG1, RPL17-C18orf32, GABRG3, RPS6, DOK6, GMDS, SCARB2, GPI, ADGRF5, SENP6, NIN, REEP1, MLLT10, CSMD3, VEZT, RUNDC3B, COX6C, BCL11A, GALNT18, FOXG1, PTEN, NCOA6, MCTP1, TTC3, CAMTA1, WAC, GDAP1, AGFG1, USP34, ITGB1, ZNF804A, CDK5R1, LRRC3B, MARCKSL1, CTTNBP2, CTBP2, CSMD1, ZNF532, RDH11, DOCK7, TUT4, AGO3, RPL18, ADARB2, COL4A1, MYO16, CBFA2T2, ITM2C, PAG1, PLEKHA5, ATXN1, OAZ1, RBM39, CLMP, SLIT2, EPB41L1, RPL38, TMEM245, MAP6, ERBB4, DYRK1A, CAPZB, KIFAP3, SYT4, C3, NTM, RPS7, RPL34, DCLK1, SEC62, BHLHE41, PPIA, CNTN1, GABRB3, PEBP1, CLIP2, STOX2, SPTBN4, CSTPP1, CDC37, ARHGAP20, DLGAP4, ESYT2, EBF1, APBA2, MAPK10, PTPN13, DYNC1H1, PSAP, PDGFRA, NR3C1, COL4A2, TIE1, PNMA1, TRIO, CNTNAP5, NACA, SEPTIN3, MT-ND2, CD63, IFNGR2, EPAS1, TRA2B, FRMD5, RABEP1, SYN2, KCNB2, ATP8B4, IFITM2, KTN1, INA, CHRM3, NBEA, RPL36A, HSP90B1, B4GALT5, ABCA3, UBR2, LIMCH1, GPC6, MERTK, SHTN1, MARK3, TANC2, HEG1, GNAL, CRYM, CIRBP, ARHGEF12, AKAP8L, SLC7A5, LRRFIP1, PLXDC2, CD200, DSCAM, RERE, RPL8, UNC5D, RPL9, RPL32, KDM4C, RPRD2, GABRB2, DOP1B, STX7, SORL1, CALM1, ID1, PCDHA1, ANKH, TTC28, UNC13A, RPL35, CD47, PLPPR5, MAP4, SLC22A23, TCF4, DOCK2, IQGAP1, UNC79, MAST1, MARK4, LAMB2, MAPK8, RPS20, SYT16

Column: 41467_2025_66109_MOESM3_ESM.xlsx-Supplementary_Data_5-Unnamed_20
Genes (662): PCDH7, SERPINE2, ZBTB18, PKHD1, ABLIM1, RPS27A, UBC, CNTNAP5, NTM, RPS19, ATP2B1, CD24, GABRB3, SYN3, RASGEF1B, XPR1, TIMP2, SMPD3, HS6ST3, PALM2AKAP2, HLCS, MEF2C, FNDC3B, LARGE1, PDE1C, KLF6, NEO1, KCNJ15, ADCY1, KCNS3, ACSL4, DNAH8, NETO2, TMEM245, SEZ6L, ARL6IP1, ZNF385B, ESRRG, ATP1B3, RFX4, NEUROD2, PTPRN2, RPS5, SERTAD2, SLC1A6, RPS9, FHIT, RPL41, IQCJ-SCHIP1, CLCN4, MECOM, KCNIP4, SARAF, LRMDA, CPNE4, SNX29, GRM8, PIEZO2, RPL23, TPH2, ARL10, MYO18B, CACNA1C, TGFBR3, GALNTL6, FRRS1L, PLCH1, ARHGAP26, MYO1E, DNAH3, THADA, CDH11, PIP5K1B, CDK5R1, ACOXL, DISP2, FGGY, GPR161, DLGAP2, FRAS1, EEF1A1, CPA6, NCAM2, GRID2, GNA14, ULK4, RPL36, RPS23, CNTN1, HHAT, DIAPH3, HIVEP2, LRRTM4, ALDH1A2, KIAA0319, PAPPA, CDKAL1, HPSE2, ZDHHC14, TSPAN5, SC5D, GABRA2, NCKAP5, ABCA3, DLC1, RELN, TUBB, TMSB4X, TAFA4, SNTG1, CLSTN1, TUSC3, KCNMA1, PPFIBP1, DNAH9, LAMA3, SAMSN1, PCDH15, RPRM, CADM3, SYT11, ADAMTS17, PTPRF, ARHGAP10, MAST4, UTRN, PACRG, NLGN4X, TPRG1, RPL34, DSCAM, COL4A6, RPS15, MT-ND3, RPLP0, ANO2, PRKN, ATP9A, STOML1, CACNG8, THSD4, ROR1, LINGO1, EPHA4, SEMA5A, LPL, CD81, SPOCK3, GFRA2, CAMK2B, EPHA5, SHISA9, NDFIP1, ROS1, MACROD2, PRR16, MYO3B, CSGALNACT1, RPS27, RPH3A, SKAP2, RPS4X, HS6ST1, DOCK2, PRKG1, HMCN2, ANKFN1, BCL11A, PODXL2, RPS2, CAMKMT, ARHGEF3, GABRG3, SCG2, NSG2, NEFL, REEP5, INPP4B, ZMAT4, MALRD1, PARD3, CALM1, SHROOM3, CADM2, HIVEP3, SON, RPS10, EPHB1, FJX1, THSD7A, CDH8, GNPTAB, NDN, KCNQ3, EMCN, STMN3, AGBL1, CHCHD3, NLGN2, GNAS, SLC14A2, DNAH14, CDH18, ATP2A2, CADPS2, GRM5, LHX2, PPP2R2C, FAT3, SERINC1, KCNJ6, SERPINI1, PCSK2, OSBPL10, IDS, KANK1, CFAP299, CTNNA3, SLC17A7, SYBU, CNTN5, EEF1G, DACT1, RPS29, CDH4, SPARCL1, TMEM132B, C11orf87, ENOX2, PXDNL, SEMA4C, R3HDM1, KIAA1217, BRINP1, MAPT, SLC4A4, APLP1, RPSA, PCDH9, AKAP19, GRM7, PSAP, SCAMP5, CDH12, VOPP1, TMEFF2, ABCC4, RPL37A, ZPLD1, PCBP3, GRM3, B3GAT1, TRPC5, MAP3K21, PTPRT, CFAP47, ABI3BP, PPP2R1A, TNS3, NCAM1, UNC5C, DPYSL3, PLPP3, TEX11, FTH1, TRPM3, KCNH1, CHGB, NSG1, ATL1, DEAF1, NOS1, RPL35A, PPP1R14B, PTN, TUBB2A, STPG2, KLHL1, CEP112, STS, SLC4A8, RPL7A, LRFN4, TBL1X, ANKH, ATCAY, POU6F2, TUBA1B, SYT4, FAU, RPL38, BASP1, ESR1, TSPAN14, MCC, INA, FRMPD4, RPL17-C18orf32, STMN2, PALLD, ZBTB7C, EYS, SLC24A3, ADGRV1, ATP1A1, CA10, CFAP54, LUC7L3, IQCM, GRIK4, IGF1, THSD7B, CDK14, ABCA13, SORCS3, EVA1C, MEGF9, PARD3B, TANC1, PLD5, AR, EBF1, IL1RAPL2, GRIN2B, DRAXIN, RPL21, SLC2A13, ZFHX3, EPHA3, SPAG16, PLPPR3, MSR1, FASN, NELL1, VAV3, HS3ST4, CUX1, NPY1R, AOPEP, IL1RAPL1, CRTAC1, NHS, DOCK5, RNF145, ENTREP2, GABBR2, SGCZ, RPLP2, GABRB2, GUCY1A2, DCDC1, ANKRD36B, GRIN2A, ANKRD36C, ARHGAP24, RPS26, SGCD, RTN4, CCDC178, NRG1, SLC27A6, MATN2, FAM171A2, RORA, ADAMTSL1, RPS21, TTC9B, DEGS1, NTRK2, APP, GPC5, PRKCH, NPAS3, EFNB3, IGSF3, ACSL3, FAM9B, PRELID2, PRPF8, LSAMP, ZFPM2, GAP43, DOCK8, FANCC, SOX6, NRXN3, MSI2, ASTN2, GREB1L, TTYH3, RPS11, ITM2C, CSMD2, ENC1, RBFOX1, AGBL4, CHODL, DKK3, HSP90AB1, DGKB, RTN1, SORL1, DRAM1, B4GAT1, KSR2, CCBE1, TIAM1, EPHA6, HS6ST2, RPS28, LDLRAD4, YBX1, RPS14, GPC3, L1CAM, OPCML, EDA, SLC26A7, AMPD3, DMD, SORCS2, KIF5C, NRXN2, SPINT2, TRIQK, PTCHD1, SEZ6L2, GRIK1, RPL19, ARF1, MAGEH1, TUBB3, BCAS3, XKR4, FTL, TENM1, TBC1D5, FOXP2, GSG1L, ALK, RNF128, DPP10, CACNB2, ZNF91, STAG2, PCDH10, FARS2, NCAN, FAT4, GPR27, VSTM2L, APOE, NEFM, STK3, DLEU7, CARD18, ATP1A3, LRBA, NREP, TTC6, DCC, COL22A1, RPL18, NOP53, TRPC6, CALN1, TMEM150C, SLC9A9, FRY, COL19A1, SLC26A3, TMTC2, GRID1, PABPC1, UACA, TMPRSS15, PAK5, LAMA2, RPL10, HMGCR, STMN4, SKAP1, ZNF423, SORCS1, MTUS2, DYSF, RPL3, DNER, RAD51B, LHFPL3, FAM3C, COL23A1, NWD2, KCNH7, NUP210L, ASIC2, SSTR2, BSCL2, PUDP, RUNX1, ARL8A, KIDINS220, LRRC4C, RPS17, ACTN2, PDE11A, PRKCB, HSPA8, SLIT1, IQGAP2, SYT13, GABRB1, RBM47, PGAP4, SLIT3, SREBF2, LMO4, LTBP1, AMER2, CNTNAP2, UNC13C, PTPRK, SCN2A, RGS6, RAP1GAP2, PTH2R, MYLK, SLC35F4, ISLR2, TYW1B, TMEM117, TUBB2B, TRAPPC9, SH3KBP1, TAFA1, PTPN13, ZNF536, GUK1, SLC39A11, CNBD1, CEP128, RPL15, EEF2, CSPG5, DOCK1, RPL13A, PLPPR2, ITM2B, HTR2C, GPC6, GULP1, DIAPH2, SLC25A21, FMN1, DNAH12, KCTD16, GALNT18, ZNF385D, SUGCT, RPS18, RPLP1, RPL13, CXADR, PLAC1, SLC6A11, CDKN2D, PLCG2, MEGF8, SLC8A2, EPHB6, ADAMTS12, ARHGAP6, RPL5, ATP1B1, AKT3, ATP8B4, RTN4RL1, KIAA1671, DYNC1H1, PLPPR4, RPS3, TMSB10, TMEM132C, RPL27A, ATP2B2, PGRMC1, TSPAN7, CDH13, BANK1, BACH1, POU3F3, SNN, EGFLAM, PHEX, TMTC1, NPNT, C10orf90, STMN1, PCYOX1, DACH2, FXYD6, SEMA7A, GNAZ, TGFB2, CREB5, ATP8A1, EEF1B2, EGLN3, ROR2, RPS20, KIF26B, TBXAS1, TMEM132D, SLC35F3, NR2F1, LUZP2, BHLHE22, MID1, PIK3R1, MARCKSL1, USH2A, RPS8, PDZD2, RPL10A, SYNE1, SLC22A17, NECTIN3, GMDS, PAPPA2, KIF1A, RYR2, PTPRG, PTPRM, PTPN14, GRIA4, CNTN4, LRP1, SDC3, SQLE, PLXNA4, PCDHA1, WWOX, BNC2, TSHZ2, SUMF1, KAZN, REEP1, NAALADL2, CLYBL, TENM2, ITFG1, PRNP, NDUFC2, LRRN3, ERG, STARD13, TMEM59L, SBK1, CPQ, THY1, KCNMB2, LPP

Column: 41467_2025_66109_MOESM3_ESM.xlsx-Supplementary_Data_9-Unnamed_7
Genes (23): CD24, SERINC1, SCG2, TUBB2A, REEP5, TUBB, STMN1, ARL6IP1, TAFA1, MAGEH1, TUBA1A, LPL, HSP90AB1, RTN1, APP, HSP90B1, NSG2, NEFM, NDUFC2, MSRA, RBFOX1, GNAS, HSPA8

Column: 41467_2025_66109_MOESM3_ESM.xlsx-Supplementary_Data_10-Unnamed_9
Genes (1331): KIAA1217, HNRNPD, ARF5, JMJD1C, ATP5PO, MAPKBP1, SERINC5, UBB, ARC, FHOD3, CHSY3, C11orf96, USP32, NDRG4, SIL1, ADAMTS6, PCNT, CCN1, ZNF438, PEG3, MAF, U2SURP, COXFA4, SCYL2, AMMECR1, NPTN, ACSL3, ST6GALNAC5, SPRY4, OSBP2, FHIT, TRERF1, SPOCK1, FAM110B, GFAP, TP53BP1, SCN1A, SPAG9, NRG3, PURA, UBR5, TNFSF9, DNAJB2, NSMCE2, TCERG1, TNKS2, MICU1, SMC5, MAN2C1, HNRNPA2B1, ATP13A3, HNRNPU, TTC19, PKD2, WSB1, CAST, HSPA8, P4HA1, GRIP2, MARK3, MGAT4C, RAB11FIP3, NGF, PDE1C, FOSB, CDH10, MPPED2, SMARCA1, SERF2, STXBP1, PHF21A, ST13, HSP90AA1, SEPTIN7, SEZ6L, CXCL14, ANKRD36, NIN, PRICKLE2, ADRA2A, KHDRBS2, RBM25, KIAA0930, BRWD1, MANBA, PALM2AKAP2, AKAP11, FREM1, TPP2, BTAF1, HMGN1, NCOA7, NFAT5, RAPGEF2, MYO1B, SOX6, DGKI, TOX2, EGFR, GALNT2, UBC, CSPP1, GRM5, EVI5, MTUS2, ATP6AP2, TRPM7, CTNNAL1, FAM135B, RASA1, PRMT2, TUT4, LRP8, IQGAP1, EPN2, RGS7, XYLT1, TXNDC16, R3HDM2, RPL37A, MTCH1, DGKZ, STARD4, SLC8A1, UNC5D, SLC24A3, MROH1, HS3ST5, SRSF7, NR4A3, UBE2H, PTCHD4, CDC27, RBM5, TOMM7, TMTC4, IER2, BIRC6, AHR, FBXO11, RAB27B, HOMER3, GLRA2, BICDL1, TUBGCP6, GRM1, PITPNC1, PLD5, PCSK5, GRIN2A, DENND5A, COLEC11, MOK, KANSL1, TPST1, HNRNPH1, PTPRM, CCSER1, USP9X, NMNAT2, C11orf58, AGO3, IGF1R, GABARAPL1, UBR2, ARL6IP1, JAK2, NEMF, BACH1, EFR3B, OAZ1, DYNC2H1, PITHD1, EEPD1, H2AC6, MAP3K5, DCLK2, TTC21B, PENK, TSPAN5, TSLIG1, RNF111, ST18, PABPN1, MYO5B, FAIM2, ENO2, EPC1, PURG, ABLIM1, THOC2, SEC31A, SRRM3, MIF, COL4A2, PHACTR1, THRA, PDE10A, UBE4B, CKS2, TCEAL7, GRM7, VSNL1, SPARCL1, TPR, KHDRBS1, NRIP1, GABRA1, FOXO1, ATP1A3, GTF2I, ZFX, STARD9, CSTB, TOP6BL, KIAA1549L, ZMYM4, CDC37L1, COL4A1, RNF149, MAT2A, LRRFIP2, CYRIB, NCALD, CALB1, PLK2, OGT, PFKL, CCT8, VEZT, RNF150, HELB, ERC2, IMMP2L, BCAS3, TEAD1, TMEM151A, TAB2, ADK, ATG5, KATNAL2, GPR149, TMEM178B, PDZRN3, DMTF1, DNAJB1, TMEM178A, SLITRK5, ANXA6, ASTN2, TMEM144, HPRT1, CPEB4, CBFA2T2, URGCP, TMEM67, CEP290, HP1BP3, NAV2, FRAS1, TAC3, NME7, RYR2, PCSK1N, FNIP1, CCDC6, ITFG1, CTDSPL, GTF3C1, KCNH8, GSTA4, GHR, N4BP2, RPL41, NEGR1, ITSN1, CORO6, ESYT2, ADAMTS17, HS6ST2, CSPG5, COX7C, PSD3, NDUFB11, HLA-DRB1, CDK14, SHANK2, AGAP2, PTPRZ1, TMEM50B, ARHGEF7, RGS8, CLIP4, ERO1B, SYN2, NREP, JUNB, RIMKLB, NCAM2, LARGE1, EPB41L2, TTLL7, SMARCD3, TPT1, CLMP, PLPP1, ATG4B, PCDH10, SLC20A1, ZSWIM6, HDAC9, PIAS1, ANKS1A, CHCHD2, BTBD10, TMEM108, USP25, SYT5, GP1BB, TBC1D32, FOS, MT-CO2, PDK3, WDR45B, EGR4, CHORDC1, SMCHD1, CNOT2, ELOB, DMXL1, DGKD, IGSF11, OSBPL6, ZMYM2, LUC7L, LRRN2, BEX2, DIP2B, SLC2A3, DYNC1I2, OGA, ZBTB20, SYNE1, MT2A, RAPGEF6, CNTN5, VPS8, NUP153, MVD, REPS2, RAB3GAP1, SLC24A4, RBM14, CBLN4, ZFP36L1, NIM1K, RPLP2, KIF3A, PRKG1, DYNC1H1, UHRF2, BRINP3, RBM39, PRPSAP1, ROBO1, KCNB2, SOS2, PPP1R15A, UBR4, CCDC184, PHC3, ADIPOR2, CACNA1G, HIVEP3, ARHGEF28, JUN, SKIC3, SYNJ1, GPRC5A, TRPS1, PKD1, STXBP5L, RASAL2, TAOK1, AP2A2, PCDH7, FTH1, SQLE, MEF2A, RHOB, VMP1, CTNND1, SLC9A9, ITM2B, DYRK1A, HUNK, SAMTOR, MED23, YWHAH, EPHA6, MT-ND3, RIMS1, TCF25, TULP4, LTN1, TIAM2, CYTH1, ADARB1, IFNAR1, PCDH15, SOS1, WLS, MAP4K3, TRIO, ERRFI1, AGBL4, LENG8, RNF145, CHL1, MT3, RPL38, TSHZ3, OSBPL10, SC5D, ARHGAP35, PCM1, ZNF532, ZNF609, FUT8, APC, AK5, RERE, MSMO1, CHGB, PER1, ROCK1, RPL36, NAPEPLD, NMU, ELMOD1, ARG2, HLA-A, SLC19A2, CNR1, MSI2, CA13, HNRNPH3, WDPCP, SSH2, TMEM132D, SPTAN1, TRIP12, TCF4, ATP1A1, ETV5, PIK3CB, PSAP, DSTN, CNTN1, XRN1, PAN3, FLT3, BTBD9, HECW1, MACROD2, NXPH1, GPR155, SATB1, OLR1, ANKRD30BL, TET3, SAT1, KCNJ6, HLA-C, CPSF6, SLC5A3, CIRBP, ATM, RALYL, RNF19A, MSRA, GAPVD1, GPCPD1, KSR2, TFRC, ATF3, MORF4L2, FANCL, SRGN, ATP5ME, UBE2E2, GRIK2, HOOK3, PHC1, FGF1, CRH, ADGRB3, SRGAP3, COX7A2, GPC5, NCOA2, FRYL, PDXK, HNRNPDL, CAPZB, ZNF706, TIAM1, CRACDL, CSRNP1, HAPLN4, SBF2, DLG2, ZFYVE16, ETNK1, MLLT10, SPATS2, GRIA3, ITGAV, CDH11, NPAS3, PLEKHA5, MAFB, TNRC18, FSTL5, ST8SIA3, CPNE5, MBNL2, HPSE2, CNTNAP2, GALNT14, ACTB, HSPB1, BCLAF1, TNRC6A, HERC1, SAT2, AKAP13, HSPD1, DPP10, HRH1, REPS1, SLC1A2, SAMD5, ADCYAP1R1, FMN1, MKLN1, RPS27A, ATP5MF, GRID1, VGLL4, MPP7, MAP4K5, ANKRD36C, KAZN, SEC14L1, JAM3, MAP1B, YWHAZ, DDX17, SLC4A7, CDH18, PLP1, MSH4, NOVA1, CAMK2A, PLEKHA6, LUC7L2, CADM2, ADAM9, MNAT1, RPL35, FXR1, MSH3, SPTBN4, HSPA4L, FAM13C, RGL1, ZNF736, DUSP1, ACSL4, INSR, PTPN13, SUPT3H, SFMBT2, KSR1, ZNF827, SIPA1L1, DDX5, SLC44A5, TOX, MCTP1, MT-CO1, SUMO3, KAT2A, FAM217B, ARID4B, DHX9, LRRC8B, NRG1, ASXL3, SPRED2, MGAT5, PDE4D, ARHGEF12, CAMLG, MICAL3, CMIP, B2M, CCDC171, LONP2, IDI1, PHF20L1, SYCE1, DCC, LRP1B, RNF24, FOCAD, UBR1, RTN4, ZNF385B, KLF12, PSME4, BMERB1, ELOVL5, OPHN1, UBE2E1, WWP1, CRHBP, ANKRD6, ROR1, ELP2, PRKN, PBX1, SPATS2L, LSS, SCIN, MLLT3, HERC4, ACAP3, TRIT1, TBCK, TARS1, SCN2B, MPDZ, LRFN5, SNTG1, SCAF4, NAV1, GET1, CACNA1E, MLF2, FNDC3A, PCNX4, GPC6, GXYLT2, NXF1, ARL17A, SORCS3, KCNIP4, CACNA1C, ARHGAP17, ELFN1, TECR, CLU, NMT2, H3-3B, MFSD11, SNX9, MMP17, FAM13B, GPBP1, NXPH2, VWC2L, EGR1, TENT2, TBC1D22A, ATL1, WDR26, RAB1A, TTLL5, UBE2B, CRYZL1, WASHC4, GAB2, PAK1, GNB1, PEAK1, DST, COG5, ASH1L, DLX1, FBXW7, PTPRD, RAPGEF4, CALM3, R3HDM1, NDUFA1, TRIM37, ZNF518A, PRKAG2, PAFAH1B1, SNX25, MT-CO3, SPART, PGAP1, HSPH1, ATG2B, COL11A1, PHTF2, MKX, INSIG1, LINGO2, CYP51A1, TMEM106B, PRKCI, ATP6V0A1, PREX2, DLGAP2, DMXL2, RLF, MARCKSL1, TENM1, LGMN, GAP43, PTPRS, ANO5, NFIX, CDKL5, SMARCA2, ATP5MK, CELF2, CXADR, GABRB2, RAB3B, CPNE3, SRSF5, SEMA6D, ATP6V0E2, AZIN1, RSPO3, DENND5B, BAIAP2, SNRNP70, SYN3, RUFY2, KCNK2, ETV1, CDH13, ADGRL2, NBAS, ADARB2, KIF26B, DENND2B, HOMER1, ATRNL1, TMEFF2, MYT1L, DSCAML1, EFHD2, EGR3, SLIT2, RYR3, PROX1, JUND, CUX2, CACNB4, ATP5F1E, ERC1, SLC4A10, RAD9A, CCDC148, HSPA1A, CDK19, PPM1L, TJP1, DCLK1, GRIA1, POU3F3, FASTKD1, SANBR, MICAL2, PPP3R1, CCDC85B, SRSF11, ATRX, UNC80, VIP, CDKN1A, NFASC, SNRPN, NOS1, CDC42BPA, EIF2AK3, NTRK3, ARL4C, SLC6A15, GLS, PANK3, RANBP17, YWHAB, UBA52, THSD7B, SFXN5, TNK2, SNAP25, IFITM3, PNPLA8, COX5B, GRIA4, POLA1, UBE2D3, FABP3, ZNF148, OXR1, HTRA1, MAP2K5, ORC4, SPATA6L, FNIP2, CADM1, DIP2C, AKT3, DTNB, MRPS6, IFT80, LRBA, NCOA1, ADAM22, SPP1, SCAMP5, MDN1, ATP8A2, RTN3, REV3L, KIF1B, COX6B1, CPEB2, ACIN1, CAMK1D, KMT2C, TENM3, CAPRIN2, NEK1, CCDC85A, ARHGAP21, HMGB1, SHC3, SNX14, EVL, RSPO2, VPS41, MAP2K4, ATP5MJ, RPS6KA5, RNF220, ANAPC5, RBMS3, IQCJ-SCHIP1, KCNT1, VGF, LYST, WNK1, AMBRA1, VEGFA, SPIRE1, TAC1, ADM, CCDC88A, POGZ, CHRM3, KDM6A, MYRIP, GRIP1, ECPAS, LIMCH1, IGSF8, PMEPA1, MZT2B, SGSM1, PLPPR5, POM121, ANGPTL4, NAMPT, MYO9A, KCNQ3, MAPK10, EPSTI1, RPS6KA2, LRRTM3, NKAIN2, TUBA1A, ACTN4, PEG10, UQCR11, CSTPP1, PPM1K, AFF2, EPHA5, KDM1A, KDM5C, DMD, SIK2, MAPRE2, KMT2E, RSRP1, LHFPL3, AOPEP, CLTC, CORO1C, PPFIBP1, NR3C1, ORC3, COL21A1, NTRK2, DOCK4, LRRTM4, SOD1, CLSTN1, ACACA, OSBPL3, NFIB, TMEM41B, TXNDC15, ELL2, EPHA7, TIMP2, FDFT1, GADD45B, NARF, C8orf34, DAAM1, SPECC1, DDX3X, NUP58, NPAS1, FBXL20, SKIL, KIFC2, DCTN3, BEX3, SLC27A6, AHCYL2, DDT, NTN4, ZMYND8, LUC7L3, FAR1, SPECC1L, PKP4, VWC2, PCDH17, HMGCR, RHEB, CARS1, SHISA9, CEP192, LTBP3, CAND1, ABI1, CLK1, CACNG3, HLCS, HSPE1, LRRC3B, IL1RAPL2, TRIM9, PTGS2, RNASET2, NAA25, GPRIN3, MORC3, ADGRG6, FBXL17, GADD45G, RCAN3, GRK3, TCF12, NOP58, ARL15, OPA1, WWC2, COPA, HSPA1B, SH3GL2, RBM26, HS3ST4, GALNT18, GPR83, CRYAB, MAGI3, YTHDC2, PPIP5K2, DNAJA1, STXBP6, PPP1R13B, PTPN12, MBNL1, PEX5L, PRKD1, FBXO34, PPM1E, CPEB3, DENND6A, GART, COL25A1, TMSB10, SLC24A2, TRHDE, OLFM3, IQCB1, CORO2B, KCNH1, APP, EPB41, MAP7, RELN, PTPN4, DGKG, TRMT9B, NDUFB2, UBE2K, FGF14, SYT1, VAV2, PKNOX1, LRRC4C, HS6ST3, HSPA9, KCNQ5, CHRM2, DNAJB6, NPAS4, UGGT2, USP33, SH3KBP1, ANKRD55, TTBK2, TENM4, RAB3A, CACNA1A, DPYSL5, CNN3, VPS13B, NPTX1, ZNF451, USP34, DLGAP1, FARP1, FBXO42, UCHL1, SVEP1, FBXO21, GOLGA8B, BRAF, AGAP3, BTG2, NRXN3, BHLHE40, DUSP5, UBQLN1, SEPTIN2, TFCP2, AZI2, DNAJA4, WWOX, PPP4R4, SH3PXD2A, HINT1, MT-ND1, FBN2, MAP1LC3A, MRTFA, LDLR, PDE3A, UBAP1, MCF2L2, CUX1, HECTD4, NAP1L1, ANOS1, TRPC3, CPLANE1, RBFOX1, ADD3, DENND4C, NAPB, ARID5B, PRRC2C, ST6GALNAC3, CSNK1A1, LUZP2, CRYBG3, GRIN1, PDE1A, GRIK3, MAPK1, CYB5B, ARIH1, PRNP, SMYD3, SYTL5, ARPP21, ADAM17, AKAP8L, PREPL, SET, HMGCS1, NDUFA3, DOCK3, PTPRR, DENND4A, CLASP1, GARNL3, MDGA2, SIPA1L3, RAP1GAP, CENPP, SGK1, APLP2, KIZ, VPS13C, SCD, SON, TBCA, UQCR10, IL1RAPL1, PTPRG, XPO1, ARHGAP26, PACRG, PAXBP1, GMCL1, EXOC1, SEPTIN11, ARGLU1, NDUFA13, HSP90B1, CCNL1, LONRF1, PTGES3, CHD5, PCBP2, MT-ND4, PLOD2, CHRNA2, SPPL3, CCDC30, WASF1, ST7, EGR2, SST, RPL39, CEP70, THRB, LINC02798, EWSR1, KDM3A, CELF1, GRIN2B, COX6C, DNAJB4, MEF2C, ABR, GRIK1, QTMAN, ATP6V1H, PGK1, LPCAT4, SREBF2, ATG7, IGF1, MYO5A, CD46, MYL6, RABEP1, NDUFV3, SKP1, USP24, SHISA6, EXT1, CBX5, TFG, LONP1, TENM2, DCUN1D4, SND1, WDR17, SIK3, FGF13, CNTNAP5, PCDH11Y, KIF6, KIRREL3, TMEM132C, CHD6, VSTM2B, ANTXR1, GOLPH3, CORT, ZBTB18, FAM153A, AGPAT4, YTHDC1, SRRM2, IL6ST, SETD5, HS2ST1, ZNF493, MAPK6, MYO16, ADGRG7, NPEPPS, B4GALNT4, NR4A1, UQCRQ, THY1, CSMD1, ZNF804B, PDE4B, PDE2A, DAB1, KCNT2, TMEM132B, CDK17, ANKRD17, SMAP2, DIP2A, GOLGA4, LRRC49, PNMA3, EYA2, PPP6R3, CDK5R1, JARID2, FIGN, ZNF536, B4GALT6, OXSR1, RANBP9, HSD17B4, MGAT5B, ETV6, ZNF638, RPS15, DAPK1, LRRC7, PCSK6, GABBR2, TOP1, FMN2, MACF1, FCHSD2, SPRED1, SLC7A8, PTK2, SPRN, RPL28, BCL11B, FARS2, DIXDC1, UBR3, ANKRD13A, PI4KA, SLC27A1, C9orf72, MPPED1, VCL, GRID2, SAMD4A, ELAPOR2, CHN1, PEA15, TMCC1, CALR, PIK3C2A, TAFA2, MLF1, GALNTL6, CA3, UMAD1, CSMD2, AP2S1, ATP5PF, CDHR3, RANBP2, TRA2B, BLTP1, TRPM2, MON2, PTPRT, NRXN1, NETO1, PKNOX2, TGFBR3, CST3, TTC3, CACNA2D3, SLC35F4, DOCK9, FXYD6, SH3GL3, EXOC4, TRA2A, GPRASP1, CTTN, RUNX1T1, HACE1, SPIN1, KLHL32, B4GALT5, FRMD3, GAD2, TIPARP, AMPH, KDM4C, APBA1, PLCH1, CCDC57, ZFAND6, DPP6, FGD4, WDR37, SGCZ, AGTPBP1, NLGN1, LHFPL6, AEBP2, ARMH1, ZFAND3, FRMD5, BEX1
